Paper: PMC13702640
Gene lists read by software from the paper's tables and supplementary files (Rummagene). Names were converted to human gene symbols, whatever the organism studied; row order is not kept.

Column: v1.xml-Table_5-Feature
Genes (12): MS4A15 MED12L HMG20B SPATA16 CACNA1E BFSP1 RPL22 FRMPD2 FREM2 GOLGA4 AGTPBP1 TDRD1
